Paper: PMC8182055
Gene lists read by software from the paper's tables and supplementary files (Rummagene). Names were converted to human gene symbols, whatever the organism studied; row order is not kept.

Column: Table2.docx-0-Gene
Caption: Click here for additional data file
Genes (60): TNFRSF18 TNFRSF6B CD70 TNFRSF21 TNF TNFSF14 CD40 LTBR EDA2R TNFRSF11B TNFRSF10C PDCD1LG2 TNFRSF1B TNFSF15 TNFSF18 TNFRSF10B TNFSF4 TNFRSF4 TNFSF12 LTB CD86 TNFSF8 ICOS TNFSF10 TNFRSF25 FAS EDA EDAR TNFRSF13C CD274 TNFSF9 TNFRSF11A VTCN1 ICOSLG TNFRSF8 CD276 TNFRSF10A TNFRSF10D CD40LG TNFRSF19 CTLA4 TMIGD2 RELT TNFSF11 CD27 TNFRSF14 CD28 TNFSF13 TNFSF13B HHLA2 TNFRSF9 TNFRSF17 PDCD1 TNFRSF1A TNFRSF12A NGFR FASLG CD80 LTA TNFRSF13B
